Paper: PMC7862266
Gene lists read by software from the paper's tables and supplementary files (Rummagene). Names were converted to human gene symbols, whatever the organism studied; row order is not kept.

Column: 41419_2021_3405_MOESM14_ESM.docx-0-Gene; 41419_2021_3405_MOESM9_ESM.docx-0-Gene
Caption: Table S3
Genes (21): GDF15, MZT1, DLG3, TGFBR2, DDIT4, FRMD6, FOXM1, IFIT1, KRAS, E2F1, TMED4, CXCL8, CD24, LRRC17, CCNE1, YWHAG, TEAD2, RECK, SKP2, CDCA8, BIRC5
